Paper: PMC5472988
Source: Rummagene, which extracts columns of genes from supplementary tables. Genes are given as human symbols even where the study used another organism, and not in the table's order.

Column: v1.xml-Table_1-Receptor
Genes (16): GPR17, P2RX1, P2RX2, P2RX3, P2RX4, P2RX5, P2RX6, P2RX7, P2RY1, P2RY11, P2RY12, P2RY13, P2RY14, P2RY2, P2RY4, P2RY6
